Source: Rummagene, which extracts columns of genes from supplementary tables. Genes are given as human symbols even where the study used another organism, and not in the table's order.

Genes (17): CSNK1D, DLG2, DLG5, LATS2, PARD3, PPP1R12A, PPP2R5E, SAV1, SMAD2, SMAD3, SMAD5, TEAD1, TEAD3, TJP2, YAP1, YWHAB, YWHAG
Column: mmc1.docx-5-Gene_Symbol

Paper: PMC12266555
